Source: Rummagene, which extracts columns of genes from supplementary tables. Genes are given as human symbols even where the study used another organism, and not in the table's order.

Genes (1023): ALMS1, DMTN, TTC9B, ADAT3, HSPB1, THG1L, TSPAN12, ATXN3, CHRNA7, PCSK4, ZNF654, TBC1D32, EIF4ENIF1, ZNF675, UPK3B, TAS2R20, CABP1, SERINC5, SMIM3, MYL2, SPATA7, CYLD, AKR1E2, CLBA1, SPACA9, PIF1, WAPL, TIMM21, RPS6KA5, FBXW4, SUZ12, SGCE, ZNF444, PAX9, PRELID3A, PPOX, MRPL35, RGS4, GLB1L, KLRC2, IFT122, CDH15, ING1, HLA-DQB1, ZNF738, SSH2, UPK2, TCF12, BTBD1, LCAT, FAIM, FAM117A, TM4SF18, CCDC86, KCTD17, FOXO4, CEBPD, SPATA12, ABCG4, OR51B5, TRIM66, MINDY2, COL17A1, PLAC8L1, ARMCX5-GPRASP2, ST3GAL5, BIN3, OLFM1, PTPRK, PIP4P2, PLCB2, RTBDN, PAIP2B, LPAR1, CDKN2C, ZNF544, SCRN3, RPF2, PTPRG, CNPPD1, CAMSAP2, LINS1, FOXL1, KRABD4, CEBPA, TARBP1, BCL3, CCDC9B, CD164L2, ZNF419, MBD5, INPP5F, RBM14-RBM4, SPRY1, GTPBP8, SLC10A4, TSC1, DMC1, BTD, FNDC8, SDR16C5, C14orf119, H3C2, TNFSF9, ABCC6, ARHGAP42, KLF16, CBX4, POPDC2, SNX8, P2RY11, RAB40A, TESK2, DET1, GGACT, SUSD2, TTLL11, KDSR, ZNF646, ABCE1, WDR31, FHIT, U2AF1L4, LCMT1, SMG6, BTG3, MGAT2, C3orf80, RTL10, MED11, JAK3, GPR183, MTHFD2, ING2, SFXN2, UCK1, ANKRD9, KLK10, GADD45G, CHKB, ATP5MF-PTCD1, XYLB, MATCAP2, TBXA2R, IL17B, CARS2, MAMSTR, JPH1, EPHA10, ACP2, TMEM160, PRICKLE4, KLRK1, YJEFN3, KISS1R, SNN, CIAO3, SRGAP2B, CORO1A, LIN7B, CNNM4, ASNS, FAM167B, ARL6, BCL6, KLK13, LARP6, RHOV, ECHDC2, CMC4, TRIP11, VIM, MTHFS, ZNF212, MTPAP, CEACAM19, VPS45, TGM2, TMEM238, RETREG2, MALSU1, CHAMP1, RASIP1, ADSS1, NR1D1, ZBTB35, ULK2, NPFF, NATD1, BTN3A2, NIFK, SMAD6, SMIM12, FAM149A, PAQR6, DRC10, TBC1D19, DCAF4, THBS3, DMXL1, SLC2A11, HSPBP1, SPAG1, AQP3, ELP4, GLIS3, SELENOP, PRMT9, FAM171A2, LRRC49, CREB3L4, HDAC6, C1orf53, SNORC, TIFA, ZNF365, MYLK2, ZNF121, CASTOR1, SULT1A2, PAAF1, UTS2, IFI6, H3C1, NOXO1, C18orf21, CAMSAP3, COL9A3, HEY1, CSTA, DBF4, TOB1, MEF2B, OARD1, ZDHHC3, JMJD7-PLA2G4B, GOLT1A, GAL3ST4, ARL4C, NXPH4, SCHIP1, POLR3B, SLC43A1, CDYL, POC5, RBP5, IFIH1, TCN1, DHRS4, PRKCSH, CD68, FBXO11, MYZAP, NRIP1, KLHL32, POLR3K, RCCD1, PLCD4, NOVA2, CPLANE2, TRMT61B, EDNRA, NINL, GASK1A, MDP1, EFHC1, CEP295, ATP23, MRPS9, ADPRM, CERS5, WWOX, SMKR1, VWDE, DRC12, HOMER2, DUS4L, IFT43, TMCO6, ZNF333, HDIP1, TMEM86A, FBLN5, ZNF425, AGA, ERI1, H2AC14, PTRH1, PCSK7, PROSER3, PLEKHF1, KCNK5, OSBPL2, MCRIP2, TOP6BL, NRTN, CALML4, CPT1B, ZNF547, RCAN1, OSR1, EME2, ZNF92, EPN3, BANK1, TGFBI, TLCD4-RWDD3, STBD1, NIPAL3, SVIL, FAH, EZH1, ZDHHC9, MFNG, NEK1, FLT3LG, HMSD, TPST1, CHMP4C, CIRSR, ZNF680, PHTF1, KLK5, HOXB2, FAM209B, SAT1, F3, SEMA6B, BABAM2, ZNF837, EIF5AL1, UBTD1, RPL36A-HNRNPH2, FASTKD3, LAMP3, TP53INP2, MUSTN1, NICOL1, MRPL22, GRID1, PMEL, BRSK1, MORN4, BAIAP2L2, ANKZF1, STIMATE-MUSTN1, SERPING1, TRDMT1, IL15, DORIP1, RNF113A, ADAMTS13, RAB3IP, SLC25A41, C19orf81, FXYD2, PLA2G4B, SLC26A1, SLC7A5, ANKRD49, ODAD1, TSLIG3C, CLCNKB, SPINK2, SGPP1, CMTR1, PCMTD2, FMO4, SLC6A17, SDCCAG8, ZNF79, ECE2, SUMF2, RNF182, CSAD, VPS33A, ZNF512B, FXN, DENND6A, OGFOD2, CLIC3, PRR19, NAT1, GFOD1, BRI3BP, MMS22L, ZDHHC24, ART5, SNAI3, DTWD1, GOLGA4, ALPK1, LIG4, CYB5R2, HINFP, MCRIP1, ULBP3, LIN9, PRSS23, TNFRSF11B, ARID4A, OST4, HYI, BEX2, PEX12, ARMCX5, FBXO25, ANKMY2, PTPMT1, BCKDHA, PRR5-ARHGAP8, C1QL1, ARHGDIB, MIA, PIGY, LRRC27, ADH5, MEIOC, PTGDR2, C2orf42, CAMK2N2, TVP23C, ASB3, NBPF8, CPNE8, PWWP2A, IL15RA, PECR, SULT4A1, LBX2, MRPL50, PCMTD1, JRK, BEND7, C1orf52, RCN3, UBR2, MEIS3, NLRP1, SFXN5, NAPG, C11orf71, ZBTB37, ZNF124, HSPBAP1, HIF1A, MEIS2, ZNF607, POLD4, EMC3, MATCAP1, XRCC4, USP43, BGLAP, NPHP1, GTF2A2, CHRNE, SLC1A4, RPSA2, CHRNA10, TAF13, DEPTOR, CTHRC1, MNX1, NT5C3A, NPHP3, NSUN3, SGPP2, FAM47E-STBD1, ZNF691, KHDC1, ENPP1, ERICH2, SRGAP2C, UBALD2, PDE12, IGFBP6, ZNF22, PITX1, PET100, NNMT, JDP2, PDHX, MT2A, THY1, ZNF787, BANP, MAD1L1, ABHD14A, ZNF827, VPREB3, GATA6, INIP, NFKBIB, ARPC4-TTLL3, RMI2, HBP1, ZNF653, C2orf76, CDKN2A, VWA5B2, LYG1, HSD17B6, PAGE4, TRIM46, LRRC73, RAB21, CRYBB3, ARPIN-AP3S2, LAMB3, FITM2, LRFN1, LGALS7B, ZFAT, ARHGEF26, MTHFD2L, ZNF559-ZNF177, MICOS13, LAMC2, FAAH2, ECHDC1, CHUK, SH3RF2, DUS3L, MNT, HOXA5, CCNJ, RAB20, NICN1, TMEM121, PRR7, PDLIM2, COX14, TTC17, C19orf25, RAB30, UCHL1, RPS6KA2, VPS37A, SIDT2, SLC25A35, EPHB2, RC3H2, NTF4, DDN, FASTKD5, PLEKHO1, CHST11, HCST, RYR2, PDSS1, NET1, DES, CYS1, EXOSC8, TRIM6, SLC41A3, TMEM70, ABHD14B, FOS, HES4, SRRM3, MAN1A2, GINM1, SLC27A3, LRRC45, HES6, COX7B2, CBFA2T3, TNFSF18, CFAP96, STAT2, MIER3, CCDC159, SIRT5, FOXC1, NME6, SPNS2, TIPIN, CRISPLD2, ZNF613, HSPE1, CHORDC1, MBLAC1, COQ4, RPS6KL1, GON7, RHEBL1, FUZ, MICB, LANCL2, DRD1, EEF1AKMT1, HLX, TMUB2, PGGT1B, ACOT9, KTI12, WFDC3, PTP4A3, FOXP1, ARID5B, PARVA, TPPP3, DNAAF4, CSPG5, CLCN6, BRD8, HSPA5, DHRS12, SMYD2, SNTB2, CST6, NELFE, GCOM1, MTERF1, SLC25A51, KCNE2, CYP2D7, FXYD4, NFKBID, CHKA, CLYBL, POSTN, CNOT7, EPOR, SIPA1L2, STMN3, VASN, LOXL2, GPM6A, RGS6, TCEA3, CDC25C, EEF1AKMT3, RSPH14, LCN2, AOPEP, CLTCL1, SLC25A27, WFDC2, PWWP2B, FRMD4B, RBBP6, COQ8A, MIS18A, BHLHA15, GPR39, ARL13B, TTLL5, SYCE2, BMPR2, RAD52, HINT2, G0S2, GMFG, NME5, TMEM107, GSDMB, PGF, ETFA, SLC9B1, KLHL24, ANKRD2, PLAC9, CSNK2B, CA11, MFSD11, ALX3, MAGEA6, PLAC1, NPW, H4C9, TSSK2, CISH, CCDC120, NKX3-1, ACY1, ZNF16, NKX1-2, TRMT10C, SLC35H1, STC2, BOLA3, TMEM139, TRAIP, GPN3, DNAAF9, NUDT1, RWDD3, AFAP1L2, C7orf25, MED23, CRELD1, RPL37A, OPTN, TMEM79, CYP27A1, CHRNB1, RPS4Y1, GULP1, TNNI1, AHNAK2, CCK, RAB26, FAAP20, PJVK, ZNF77, CREM, BARD1, CLCF1, SRRD, CTCFL, CLEC4A, SYK, CNN3, CAPN15, WASL, TFPT, CEP95, ARSB, RPP30, KLRC4, ABTB1, IFNLR1, SELENOO, SMYD3, HFE, TSPAN33, METTL27, RCHY1, STX8, RAC3, CRKL, PHOSPHO2-KLHL23, TMEM17, NOP9, AHRR, SPX, GPR153, ZNF134, RAET1E, GPR3, EIF2AK2, MRPS30, ACSM3, GTF2IRD2B, PDZD7, PACRGL, ZNF205, GPR162, PITX2, SYT7, CCL26, CTXN1, ARL14EPL, TFB1M, DZANK1, HSPA4L, KGD4, ADGRB1, GAN, HOXB8, VPS54, PREX1, MCU, FOXD4, SPSB4, NOL7, RAB9A, SCG5, DNAJC21, CAPN12, ADAM8, SYT8, RXRB, GATA2, CEBPB, GTF2H2, CITED1, HCCS, ABHD14A-ACY1, FAM25A, TMEM62, ARID3A, RANBP9, UQCC5, ADORA1, TM9SF1, TLK1, IL1R1, KRT13, ZNF821, ECD, ARL2, TIGD1, FRRS1, SREBF1, SLC35E2B, PPAN, EDN2, CALB2, CBLB, QRFP, EME1, RPL17-C18orf32, SPTSSB, DENND5B, CEMIP2, PTH2, FGF11, HOXC10, C6orf52, APOBEC3H, IDNK, CTSK, LHX4, SOCS1, MYRFL, FIRRM, THUMPD2, RUSC2, TCTN2, FRAT2, RGP1, RETREG1, UTP20, HTR1B, EIF5B, PPP2R1B, ZNF385A, CLDN23, SNX7, EVA1B, SKP2, SGK3, PTPRCAP, GADD45GIP1, MTURN, TEAD4, CIP2A, TENT5A, PSD, SP2, ZCCHC12, NUDT17, TEX36, TMEM91, PRXL2A, MT1A, PPM1N, SSBP4, GGPS1, YTHDF3, MAFF, TSTD1, C5orf63, MEX3D, EMILIN3, PDCD4, TANC1, ARL4A, RGS2, TMEM237, SHF, GEMIN8, GNG3, BIRC7, FANK1, NMNAT3, SDHAF4, PIGC, FAM43A, PTRHD1, ADGRV1, KIAA1328, AMT, KAZALD1, KDM1B, H4C4, PER3, CHAC1, TMEM11, CES3, SAXO2, SOWAHB, FGFR2, CKLF-CMTM1, SYT17, GABARAPL1, MB, XPOT, GCNT3, GNRH2, DDIT4, HOXB6, NOS1AP, CPPED1, MIF4GD, HOXA1, FAM168A, SLC25A45, SLC16A13, PDZK1IP1, RDM1, ZNF8, DCN, ARL15, LYSMD1, TEX29, SOX7, NOL11, SSTR5, NAA15, BBS7, RINT1, NPAS1, NUCB2, SMNDC1, ZNF70, IGFBP3, TMEM191C, ATG9A, B3GAT2, ZNF177, ONECUT3, TLCD1, HCFC2, PUS7L, POLR2J3, DPM1, HNRNPH2, AHNAK, FBF1, RFPL2, TMEM182, NTHL1, CDRT4, EXOSC3, ERICH5, BUD31, H2BC17, HAS3, LHX2, LMO2, HR, TNFRSF13C, CCDC88B, GDF9, CDK5RAP3, IZUMO4, PRPH, DENND1C, EML2, SLC26A11, CHCHD6, SRMS, NUPR1, TMED7-TICAM2, TRMT61A, FHL1, ATP2A1, H2BC15, SACS, MILR1, ENTPD2, THAP8, ENTREP1, ZDHHC11, GZF1, TYSND1, KHDC1L, DNM3, TAFA3, MRAP2, C9orf40, CAPRIN2, ZNF503, H2AC25, BCCIP, H2AC7, LETM2, SNRPA1, ANKHD1-EIF4EBP3, SVBP, TSNARE1, ZNF713, NBPF14, TMEM223, CGB2, OTUD1, BORCS8-MEF2B, MTRF1, HEATR5A, CERS4, CHIC2, IFRD1, CLIC1, BEX1, MKX, ZNF687, EOGT, ZGLP1, TBCCD1, CNOT12, CHST14, SPATA24, ITGA7, BAG4, RPS19BP1, TRMU, PPM1J, DCPH1, MDFI, LYPD8, JUND, BSPRY, PSAT1, CCDC73, PTS, BOLA2, BMI1, GARIN5A
Column: pone.0116782.s001.xlsx-Table_G-Table_G_Different_expressed_genes_siSMYD2_rapamycin_siSMYD2_higher_than_1_5_folds

Genes (16): MAP1LC3B, ATG4A, BECN1, ATG4B, TP53INP2, ATG4C, SMYD2, TP53INP1, GADD45GIP1, ATG5, TP53I11, ATG3, ATG4D, ATG9A, ATG7, WIPI1
Column: pone.0116782.s001.xlsx-Table_H-Table_H_Primers_for_real_time_RT-PCR_used_in_the_study

Paper: PMC4285553 (part 3 of 3)
